Source: Rummagene, which extracts columns of genes from supplementary tables. Genes are given as human symbols even where the study used another organism, and not in the table's order.

Genes (27): KRT17, KRT37, KRT14, KRT26, KRT25, KRT19, KRT40, KRT34, KRT9, KRT23, KRT32, KRT3, KRT39, KRT15, KRT16, KRT36, KRT4, KRT27, KRT5, KRT38, KRT18, KRT10, KRT31, KRT20, KRT1, KRT24, KRT7
Column: br-06-06-0615.nxml--Clone
Caption: were ranked according to frequency and the results are presented in Tables I and **II**  The sequences obtained from K poolK1K2K3K4K5K6K7K8K9K10K11K12K13K14K15K16K17K18K19K20K21K22K23K24K25K26K27K28K29K30K31K32K33K34K35K36K37K38K39K40K41K42K43K44K45K46K47K48K49K50

Paper: PMC5449965
